Gene lists read by software from the paper's tables and supplementary files (Rummagene). Names were converted to human gene symbols, whatever the organism studied; row order is not kept.

Genes (14): CD2 CD58 FUT4 KIT CD22 PROM1 CD7 NCAM1 CEACAM6 ANPEP CD5 CD34 CD33 CSPG4
Column: 12935_2019_1013_MOESM2_ESM.docx-5-Immunological_Marker
Caption: This study included 1**2**  Additional file 2: Table S1. Stratification criteria for BCH-2003 and CCLG-2008 treatment protocol. Table S2. Immunophenotyping Panel. Table S3. Immunophenotypic combinations used in MRD detection in B-ALL. Table S4. Incidence of fusion transcript of pro-B ALL. Table S5. Comparison of clinical features between KMT2A rearranged subgroups. Table S6. Expression frequency of immunological markers. Table S7. Correlation of immunological markers with clinical features of pro-B ALL. Table S8. Correlation of genetic abnormalities with immunological markers. Table S9. Associations between patient outcomes and clinical-biological characteristics. Table S10. Prognostic indicators of pro-B ALL without any fusion

Genes (13): CD2 CD7 CD33 PROM1 CSPG4 NCAM1 CD5 CD34 CD22 FUT4 CD58 ANPEP CEACAM6
Column: 12935_2019_1013_MOESM2_ESM.docx-7-Immunological_Marker; 12935_2019_1013_MOESM2_ESM.docx-8-Unnamed_3; 12935_2019_Article_1013.nxml--Immunological_marker

Paper: PMC6857296
